Paper: PMC5762098
Source: Rummagene, which extracts columns of genes from supplementary tables. Genes are given as human symbols even where the study used another organism, and not in the table's order.

Column: Supplementary_Table_1.docx-0-Gene_Symbol
Caption: Supplementary material
Genes (116): ACADVL, AGPAT5, ALDH3A2, ASAH1, ATP6V1B2, ATPAF2, BAX, BCAT2, CCAR2, CCDC25, CDCA2, CHMP7, CLN8, CNN2, CNOT7, CRK, CTSB, DCTN6, DMTN, DOC2B, DOCK5, ECM1, ELP3, ENTPD4, EPHX2, ERI1, ERICH1, ESCO2, EXTL3, FAM169A, FAM86B1, FAM86B2, FAT1, FBXO25, FDFT1, FHIP1B, FHIP2B, FOXA1, FXR2, FZD3, GADD45A, GSR, GTF2E2, HIGD2A, HMBOX1, HR, HTN1, INTS10, INTS9, KBTBD11, KCTD9, KIF13B, LEPROTL1, LONRF1, LPXN, MCPH1, MED11, MED9, MFHAS1, MPDU1, MRM3, MSRA, MTMR7, MTMR9, MTUS1, NAT1, NAT14, NAT2, NECTIN2, NEIL2, NPM2, NUDT18, OVCA2, PCM1, PHF23, PINX1, PLEK2, POFUT3, POLR3D, PPP1R3B, PPP2CB, PPP2R2A, PPP2R2C, PPP3CC, PSD3, PTK2B, PTPA, R3HCC1, RAB11FIP1, RAI1, REEP4, RHOBTB2, RPH3AL, RPS9, SARAF, SH2D4A, SLC25A37, SLC39A14, SORBS3, SPAG7, TACC3, TMEM102, TNFRSF10A, TNFRSF10B, TNFRSF10C, TNFRSF10D, TNKS, TNS4, TRIM16, TRIM35, TTC9, UBXN8, VPS37A, WRN, XPO7, ZNF395
